Paper: PMC8688511
Source: Rummagene, which extracts columns of genes from supplementary tables. Genes are given as human symbols even where the study used another organism, and not in the table's order.

Column: 41598_2021_Article_1319.nxml--Level; 41598_2021_Article_1319.nxml--Posture; 41598_2021_Article_1319.nxml--Unnamed_0
Caption: (0.02–0.06 mm), taking into account a worst case over 11.9 mm cervical dimension (Table **5**)  Typical 3D dimensions of cervical vertebraeC1C2C3C4C5C6C7
Genes (6): C2 C3 C4A C5 C6 C7
